Paper: PMC12364596
Source: Rummagene, which extracts columns of genes from supplementary tables. Genes are given as human symbols even where the study used another organism, and not in the table's order.

Column: 6180391.f2.xlsx-Sheet1-CXCL10
Genes (6): SOCS3, TLR3, ITGAL, IL18, ICAM1, GAPDH

Column: 6180391.f3.xlsx-Sheet1-AZGP1
Genes (1374): ALB, NOX4, EDN1, CCL18, IFNGR2, SEMA3A, PIK3R3, TLR8, FGR, PRF1, INS-IGF2, AGRP, FABP7, ARRB1, MPL, RBP5, TCF7L2, GIPR, CCL11, PTGER2, PSMD13, CXCR3, KIR2DL2, DEFB134, GRAP2, GPI, CIITA, DEFB128, PSMC3, FGF4, LCN9, ACKR2, HSPA2, CGB3, FGF8, RBP2, LTB, MTNR1B, RLN3, SH3BP2, DEFB126, FABP3, SFTPA1, FIGNL2, DEFB119, IL6ST, HSPA8, CHGB, PTGDR, IL17RC, PDGFRL, ACVRL1, STAT3, RXRB, XCL2, DEFB104B, ELANE, TSLP, KLRC4, PRLR, CXCR4, SLC10A2, TNFSF13, IRF1, PTGFR, AMHR2, HCK, HLA-F, VDR, GLP2R, TEK, ACKR1, TYK2, CCL17, MPO, HLA-DQA2, GALR3, TNFSF13B, GLP1R, NOD1, RBP4, HLA-DRB4, FGF21, IAPP, NGFR, ANGPT1, ULBP2, STAT1, PLXNB2, NPR3, PSMC1, SEMA3B, NMBR, CXCL12, INSL5, PLXNB3, S100Z, TMSB4X, IL13RA1, UBXN1, TNFRSF11A, TNFRSF10D, SCTR, TNFRSF17, FGF23, CDNF, TAFA2, AGT, HMGB1, RAC3, S100A3, SOCS1, IL19, MAPK3, LTF, AKT3, ESRRB, TG, GHRHR, RXRA, MC3R, IREB2, NR1D1, CSF1, PPIA, CGB8, SH2D1B, PTK2B, CASP3, RELB, GKN1, IFNA14, PDIA2, PLXNA3, DEFB105B, SEMA4C, TACR1, TLR1, PROC, XCL1, PSMD6, IL18, CACYBP, GREM1, KDR, RIGI, BMP8B, PTGER1, CXCL6, NEO1, LOC102723407, FGF3, CCR3, CCL3L1, TANK, UCN2, PSME1, PIK3CA, LGMN, NR0B2, CER1, SEMA4A, KLRD1, PLXNB1, TGFBR3, SEMA3F, PTH2, S1PR1, CRIPTO3, TXK, HLA-DRB3, BTC, S100A10, GRP, ESM1, COLEC10, CD81, CRLF3, FPR1, LOC102724971, DKK1, AR, ZAP70, CALCB, BPIFC, R3HDML, AREG, MMP9, CSK, NCR2, PAK2, MICA, REG1A, CXCL17, PAK5, SEMA5A, GBP2, DEFB123, MX1, BLNK, ACKR4, HTR1A, IL12RB2, RAET1E, TIE1, PRLHR, MAVS, MAPK1, BMP15, TNFRSF10C, NPPB, IL1R2, IL1RAP, APOBEC3A, WNT5A, PDGFD, IL13, ULBP1, LBP, PF4, HRAS, IL5RA, CCR8, PPBP, INSR, PDIA3, RORA, KLRC2, KIR2DL5A, LCN8, JAG1, CELA1, CD79A, ROBO2, TNFRSF25, PLXND1, FCGR3B, TRIM5, IL15RA, GZMB, ANGPTL4, GRN, CCL16, CXCL13, EPPIN, LEAP2, CD28, GDF9, NR3C2, PGF, IFITM1, CCL13, CCL5, PI3, HLA-DRB5, PSMD4, INHBC, S100A7, MAP2K1, LANCL1, GDNF, PDGFA, TNC, CCL3, CRABP1, GH2, VIPR1, PSME3, RLN2, CCL2, HNF4A, IL3RA, CKLF, CCR4, GPR33, GH1, UMODL1, IL17RE, CD40, HDAC1, INHBB, TMPRSS6, CCL3L3, CXCR1, AMELX, ISG15, SEMA4G, HNF4G, VAV3, PDK1, EPGN, IGF1R, LCN12, CYSLTR1, DEFB1, SSTR5, LMBR1, DEFB131B, UBR1, PTH, SOS1, MIA, LHB, PPARA, TLR2, BRAF, ENG, PGRMC2, S100A1, RASGRP3, VCAM1, BPIFA1, NOD2, BMP2, FASLG, RABEP1, CRIPTO, CTSL, FGF19, RXRG, IL33R, HLA-E, CARD11, FYN, SKIC2, NRTN, TSHB, HTR3B, FGF10, IFNA5, BPIFA3, ACVR1B, IL2RG, TFRC, DCK, QRFP, SLPI, PGR, PML, BID, MAPK8, S100A16, ACVR2A, GDF3, DEFB4B, IFNL1, S100A7A, MET, DEFA5, PMP2, HFE, TEC, PSMC2, AEN, PTGDS, FGF22, IRF3, LALBA, UTS2B, PRL, BPIFB2, OSTN, DEFB124, SHC4, IFNG, CCL15, GPER1, TRHR, IFNA1, NR2C2, KNG1, FGF2, VAV1, SPP1, TAFA1, KIR2DS5, ORM2, CRP, CETP, DCD, HBEGF, CCL8, FGA, NPY, IL10RA, TAPBP, HLA-DOA, PTGER4, KIR3DL2, NFATC2, ANXA6, APOBEC3H, HLA-DOB, PTH1R, CGA, CCL4L1, AHNAK, HTN3, THRA, HSP90AA1, NFKBIA, CSH1, SFTPD, CMA1, HSPA5, IL2RB, NCK2, IL16, NR5A2, LCN10, CCL24, TRIM27, IL11, SEMA4B, S100A8, FLT3LG, TUBB3, HSPA1L, IGH, SORT1, DAXX, CXCL2, CDK4, IL12B, CTSG, LHCGR, PTGDR2, TRAF3, IL1A, BMP5, BPHL, LTA, TMSB10, KIR2DL3, IL7, RARA, GDF10, GDF5, DEFB121, GAL, FABP5, MC4R, ORM1, IL6, NFAT5, KLRC3, IFNA7, VIP, LCK, SDC3, DEFA4, CXCL8, SST, BMP3, ESR1, DEFB130B, CXCL1, UCN, PPP3CB, CALCRL, TXLNA, NENF, FAS, SERPINA3, RORB, RAET1L, NFYB, NR1H3, CMTM4, VTN, FGF16, LEFTY2, SEMA3E, CXCR5, AMH, IRF7, SFTPA2, IL34, GHRL, MALT1, LPA, ICOS, RNASE3, VEGFC, F2RL1, CGB7, FGFR1, FURIN, HLA-DMA, TNFSF18, BCL3, MX2, CMTM7, PSMD5, APOBEC3C, RSAD2, DEFB105A, LTBP4, CTSS, PRKCG, KIR2DS4, IL36G, ADM2, NR1I3, TYMP, PSMD3, BRD8, SLC40A1, SH2D1A, PDGFC, LAT, ICAM1, BPI, HLA-DRB1, BMPR2, CCL26, GNAI1, CXCL5, C5AR2, CCL28, PTX3, GALR2, TK2, SPINK5, NLRX1, IL4R, NGF, TNFRSF4, FGF18, APOH, PLXNC1, FGF7, IL17A, CD19, LIFR, ANGPTL5, TAC1, BMPR1A, CTSE, CD3G, IKBKB, VIM, MC1R, OPRL1, NR1H2, AZU1, NR2F6, AKT2, BDNF, CCL4, DEFB118, CTF1, FAM3D, PI15, TBK1, NOX1, TAFA4, TMSB15B, IFNA8, LYN, PGLYRP2, MAPT, IL17RB, SSTR1, CSF3, SEMA5B, HDGF, TRH, S100B, CD14, INHBE, NRG3, CLDN4, IL15, TNFRSF6B, STING1, CCR1, ZC3HAV1, RETNLB, KIR2DS1, PRDX2, APOM, BMP8A, IL13RA2, NCR3, INHA, SHC2, SYTL1, ADRB2, TGFB1, PPP3CC, OAS1, CD1B, SAA1, CXCR2, TNFRSF10B, LCN2, FLT3, NFATC1, DEFB4A, NMB, SCT, SEMA4F, ANGPTL7, NFKBIB, RAC1, IL31, GNLY, KITLG, CXCL10, LACRT, OLR1, DEFB131A, NPFF, IFNA4, PPP3R2, CCL19, LTB4R2, SDC4, SP1, NFYC, CMKLR1, CDH1, TNFSF11, SLC29A3, KLKB1, BPIFA2, INHBA, DEFB129, DEFB103A, CCN2, TNFRSF9, TSHR, DEFB116, SAA2, MC2R, CCR6, SSTR2, GDF1, CALR, HMOX1, PPP3CA, OGN, PAK4, GCGR, LEPR, TKFC, SERPIND1, TNFSF12, IL1R1, SEMA6B, TNFRSF11B, SDC2, ULBP3, CD74, WFIKKN1, CCL21, IL37, SRC, LCN15, SEMA4D, HLA-DRA, TGFB2, S100A12, PF4V1, GDF15, ECD, TNFRSF13B, IFNB1, FLT1, PLXNA1, ADAR, CCR9, EPO, TNFRSF18, GFAP, HTR3C, FGF14, HLA-G, CAT, LCP2, S1PR2, HGF, AVPR1A, IL2RA, CANX, FGF6, NOS1, SEM1, PPP3R1, PLAAT4, PPP4C, SLC11A1, BPIFB1, IFNA13, CCL1, PTPN11, C5AR1, IL12A, JUND, SECTM1, TYROBP, ELN, IFNE, COLEC12, MR1, CCK, IL6R, PGLYRP3, AGER, IL27RA, PSMD1, DEFB114, JAK2, VEGFD, NRP2, CD4, PRLH, AP3B1, CTLA4, PPARD, ICAM2, IL11RA, PIK3CG, TGFA, PDGFB, VEGFB, LGR6, CCR7, GHRH, CXCL14, CD70, IL12RB1, TGFBR1, TAP1, MANF, KIR2DS3, CSRP1, SBDS, IL26, NR4A1, LECT2, ARG2, TAFA3, IFNL3, HLA-DQA1, NDRG1, JAK1, BIRC5, RARB, HTR3D, CYLD, PTPRC, JAG2, CGB1, ANGPTL2, IL21, CX3CL1, FGFR4, SEMG1, ECPAS, PTGS2, IL24, SEMG2, PGLYRP1, RHOA, PMCH, CCL27, PTAFR, CLCF1, POMC, ESRRA, S100A2, CMTM8, CBLB, RNASE2, MSTN, DEFB104A, TNFRSF1A, GUCA2A, KIR2DL4, FGF9, UTS2, GRB2, IGF2, HLA-DPA1, SCG2, ROBO1, FCN2, BTK, TNFSF14, HTR3E, CBL, ERAP2, CSF1R, ADM, DUOX1, PLSCR1, RAC2, AQP9, PIK3R5, IFNA16, KIR3DL1, HSPA6, SLIT1, IL10, WFDC2, PSME2, TNFRSF14, RLN1, UNC93B1, CRLF1, LILRB3, TNFRSF10A, EDN2, HSP90AB1, BCL10, FGF11, CSPG5, IFNL2, NRAS, MAP3K14, CXCL3, CD1D, ACTA1, FPR2, IFNW1, KLRC1, EGFR, MARCO, OSGIN1, CD8A, PRKCA, IFNA2, KIR3DL3, PSMD7, SEMA6C, PLA2G2A, CSHL1, SPAG11A, CD247, CYSLTR2, SEMA7A, BECN1, CHP1, CCL20, ISG20L2, CCL14, CSF3R, TNFSF4, DEFB112, HSPA1A, IL27, CD22, ADA2, IL22RA2, IL17B, PSMD2, FABP6, FGF20, GRK2, RBP1, RARG, NR6A1, RNASEL, IRF9, CRIM1, NR2E3, HJV, BPIFB3, BST2, NR2E1, RAET1G, OGFR, IFNA21, BMP6, SYK, TNFRSF21, CX3CR1, CMTM5, CHP2, ITK, ARTN, DEFB115, S100A11, TNFSF9, PRTN3, NRP1, GPR17, LEP, FGFR2, ADIPOQ, CD244, TOR2A, SDC1, IFNA6, TPM2, CHUK, DEFB113, TNFSF10, CD86, THRB, NR2C1, DDX17, PNOC, FAM3C, DEFB136, IL3, CRHR2, IL36B, SOCS3, HLA-DMB, CD320, RASGRP1, NCR1, DEFB125, RXFP1, SHC1, IFNA17, FABP12, OPRK1, PIK3R2, NTS, JUN, PTN, CSH2, FGF13, CXCR6, ADRM1, RORC, TCHHL1, TAP2, SOS2, GDF2, IL17RD, IL25, NCK1, CD1C, CCRL2, CGB5, C3AR1, EIF2AK2, CRABP2, PDF, CSF2, EDNRA, ITGB2, CLEC4M, CD1A, IFNAR2, HSPA1B, LRP1, OASL, CRLF2, PLAU, CREB1, RNASE7, DEFB135, INS, TGFBR2, BMP7, PAK6, PIK3CB, FCGR3A, PSMD8, DEFB103B, IL17D, CTSB, CALCR, IGF2R, DHX58, CLEC11A, PSMD14, RXFP2, MUC5AC, OSMR, PLTP, FABP9, IL38, KCNH2, SEMA3D, PROCR, ITGAV, FCGRT, ANGPT4, F2R, LTBP1, LGR4, LCN1, IL4, CD3E, CMTM3, VEGFA, PIK3CD, NR0B1, EDN3, PTH2R, ADIPOR1, FABP4, SLC22A17, VAV2, LIF, FGF12, IL33, IFNK, PSMC5, ADCYAP1R1, ESRRG, IL17C, INSL6, TINAGL1, MAP2K2, IL9, PDYN, MMP12, BMP1, LTBP3, SLURP1, DMBT1, HTN1, PRKCQ, CXCL9, NPR1, REG3G, NTF3, TAPBPL, AKT1, IKBKE, PLAUR, GREM2, NEDD4, CSF2RB, HLA-C, ISG20, HDGFL3, MSR1, INSL3, LTBP2, APOBEC3G, CCN3, HRG, MAPK14, NR3C1, FGF5, MICB, AGTR1, NOX3, NRG1, PAK1, DEFA3, OPRD1, PROK1, ACVR2B, TNFSF15, EREG, RFX5, IRF5, BPIFB4, ARAF, OPRM1, BMPR1B, DES, IL10RB, RFXANK, IGF1, LCNL1, PGLYRP4, TNF, DEFB106A, NR4A3, PLXNA2, HLA-DQB1, NDP, NR1D2, GPHB5, NRG4, PTK2, MCHR1, NOS2, FOS, HAMP, EDNRB, S100A13, HLA-B, DUOX2, MBL2, NCOR2, PENK, RBP7, SEMA6A, NFKB1, IFI30, PCSK2, GPR32, TNFAIP3, PSPN, OXTR, THBS1, GMFG, TLR3, SEMA3G, IKBKG, CHGA, AGTR2, STAB2, CCN1, KIR2DL1, PLCG1, NR1I2, CXCL16, LTBR, B2M, RETN, VIPR2, PDGFRA, TNFRSF13C, ANGPTL3, DLL4, PSMC6, FGFR3, SEMA6D, FGFRL1, CXCL11, RXFP3, ADIPOR2, NOX5, IL22, CYBB, DEFB108B, CMTM1, PSMC4, IL1RN, FAM3B, NR1H4, PRDX1, BPIFB6, TMSB4Y, CD79B, ERAP1, IFNLR1, SOD1, CALCA, APOD, TGFB3, TNFSF8, APOBEC3F, GNRHR, IL31RA, CCL25, S100G, NODAL, IL20, AVPR1B, ELAVL1, C5, CCR5, FGF1, IL18R1, SEMA3C, GIP, UCN3, GCG, INSL4, S100A14, TNFRSF19, C3, MASP2, NFKBIE, PTPN6, KRAS, OXT, ANGPTL1, SCGB3A1, THPO, DEFA6, TRIM22, ACKR3, GNRH1, EED, GAST, SHC3, PYY, LGR5, NFATC3, TNFRSF12A, GDF11, MYDGF, NPPC, PDGFRB, CD72, ANGPTL6, IL9R, ABCC4, XCR1, CCL23, PLXNA4, TRPC4AP, BMP4, OSM, LMBR1L, PSMB8, MDK, CCR10, FLT4, PAK3, IL36A, MLN, ACTG1, CGB2, IL22RA1, ILK, ZYX, CD1E, CMTM6, S100A5, IL20RB, IL36RN, TNFRSF1B, DEFB132, DEFB107B, IFIH1, APLN, VGF, GNRH2, GSK3B, GMFB, A2M, NRG2, GHR, IL5, MUC4, IL23A, NR4A2, CCL4L2, PROK2, CORT, KLRK1, CRHR1, GDF6, AIMP1, DEFA1, DEFB127, IL17F, CBLC, AVPR2, GALP, BMP10, ZC3HAV1L, FCER1G, CCL7, MAP3K8, SPAG11B, C8G, MTNR1A, RAF1, TNFRSF8, TLR7, HLA-DPB1, IL20RA, CDC42, CCL22, FSHR, ENDOU, PSMD10, ANOS1, INPP5D, IFNAR1, LTB4R, CAMP, TMSB15A, FGF17, CD3D, GDF7, PDCD1, MIF, CD40LG, TFR2, ESR2, TLR4, IL23R, FABP2, IFNA10, MCHR2, CD48, DEFA1B, RABEP2, FSHB, LCN6, PPY, LYZ, PIK3R1, AVP, BACH2, PTGER3, IL18RAP, PRKCB, TPT1, IFNGR1, IL21R, SEPTIN7, STC2, NFKBIZ, DEFB110, ACO1, IDO1, S100A9, HCST, CR2, NR5A1, NAMPT, PTHLH, NPPA, IL2, SLIT2, HLA-A, HTR3A, GHSR, OBP2B, OBP2A, MLNR, RELA, PGC, CD8B, CNTFR, LEFTY1, NUDT6, PSMD11, GPHA2, DEFB106B, S100P, IL32, TAFA5, CMTM2, ACVR1C, FCGR2B, IL36R, HSPA4, EBI3, APLNR, PCSK1, IGK, CRH, CNTF, NR2F1, PAEP, NFYA, DEFB130A, IL1B, CHIT1, LIMS1, PPARG, STC1, ITGAL, MASP1, KL, NTF4, NR2F2, EGF, PLCG2, CST4, NFATC4, ROBO3, LRSAM1, IL7R, EPOR, AMBN, RFXAP, ADRB1, S100A6, CD209, IL17RA, IGL, CSF2RA, DEFB107A
